Source: Rummagene, which extracts columns of genes from supplementary tables. Genes are given as human symbols even where the study used another organism, and not in the table's order.

Genes (7): CDH6 CLDN6 ERBB2 MSLN SLC34A2 TF VTCN1
Column: coogy-37-5.nxml-Table_1-Target

Paper: PMC11676621
